Paper: PMC9950191
Gene lists read by software from the paper's tables and supplementary files (Rummagene). Names were converted to human gene symbols, whatever the organism studied; row order is not kept.

Column: 10120_2022_1357_MOESM4_ESM.xls-Down_CD44v3_down_panCD44-GeneName
Caption: Supplementary file4 (XLS 54 KB)
Genes (5): BTN2A1, CCDC125, CEP95, HEBP2, RNF216

Column: 10120_2022_1357_MOESM1_ESM.docx-0-Gene
Caption: Supplementary file1 (DOCX 66 KB)
Genes (14): ALDH1A1, CD24, CD44, CELF2, CLDN3, CTNNB1, DSP, ESRP1, HPRT1, SNAI1, TBP, TGFB1, ZEB1, ZEB2
